Source: Rummagene, which extracts columns of genes from supplementary tables. Genes are given as human symbols even where the study used another organism, and not in the table's order.

Genes (20): MKI67, TOP2A, H2AX, PCLAF, HMGN2, HMGB2, SMC4, CDK1, TYMS, H4C3, H1-10, H1-5, TUBA1B, UBE2T, BIRC5, UBE2C, CKS1B, NUSAP1, CRABP1, HMX1
Column: mmc2.xlsx-PPM_cluster_0-gene
Caption: embryonic hematopoietic cells, such as microglia and macrophages (Figures 4A, 4B, S4A, and S4B; **Table S1**)  Table S1. A list of differential genes of each PPM clusters, related to Figure 4

Genes (20): PTH2, CDON, MAB21L1, SFRP2, CP, MAFB, SPHK1, PRELP, CYP1B1, LEFTY2, CRABP1, OPTC, FTL, HMX1, RAX, PKDCC, RAB31, DAPL1, SIX6, IFITM3
Column: mmc2.xlsx-PPM_cluster_1-gene
Caption: embryonic hematopoietic cells, such as microglia and macrophages (Figures 4A, 4B, S4A, and S4B; **Table S1**)  Table S1. A list of differential genes of each PPM clusters, related to Figure 4

Genes (20): CRYAB, LAMP5, SEC11C, PAX2, SPARCL1, THY1, DIO3, PTN, DLK1, RGS5, ALDH1A3, PLP1, FSTL1, GPC4, BMPR1B, VIM, SMOC1, PRSS23, CSRP2, MXRA5
Column: mmc2.xlsx-PPM_cluster_2-gene
Caption: embryonic hematopoietic cells, such as microglia and macrophages (Figures 4A, 4B, S4A, and S4B; **Table S1**)  Table S1. A list of differential genes of each PPM clusters, related to Figure 4

Genes (20): TRPM3, CALD1, DCT, HSD17B2, ALDH1A1, DCBLD2, PMEL, GJA1, TRPM1, S100A6, CCL2, BHMT, ANXA1, IGFBP7, PAX6, TAGLN, CRYAB, SLC2A1, SFRP2, FOXE3
Column: mmc2.xlsx-PPM_cluster_3-gene
Caption: embryonic hematopoietic cells, such as microglia and macrophages (Figures 4A, 4B, S4A, and S4B; **Table S1**)  Table S1. A list of differential genes of each PPM clusters, related to Figure 4

Genes (20): GAP43, ZFHX4, TTR, PKIB, NEFM, MS4A6A, PLTP, IGFBP7, WLS, WNT2B, CA2, MSX1, ZIC1, EGFL6, SOST, CIMAP3, SPARCL1, RSPO3, TPBG, BAMBI
Column: mmc2.xlsx-PPM_cluster_4-gene
Caption: embryonic hematopoietic cells, such as microglia and macrophages (Figures 4A, 4B, S4A, and S4B; **Table S1**)  Table S1. A list of differential genes of each PPM clusters, related to Figure 4

Genes (19): PMP2, SFRP1, SOX3, POMC, HES5, DCT, RGMA, PTPRZ1, SYNE2, CKB, ID4, CDO1, GPC3, FOXG1, DLK1, PLP1, TTYH1, IGFBP2, CRYGD
Column: mmc2.xlsx-PPM_cluster_5-gene
Caption: embryonic hematopoietic cells, such as microglia and macrophages (Figures 4A, 4B, S4A, and S4B; **Table S1**)  Table S1. A list of differential genes of each PPM clusters, related to Figure 4

Genes (20): H2AX, H1-3, PTTG1, DLK1, H4C3, CENPF, ASPM, MKI67, TOP2A, CKS2, NUSAP1, CENPE, DLGAP5, TPX2, HMGB2, KPNA2, UBE2C, CCNB1, UBE2S, CDK1
Column: mmc2.xlsx-PPM_cluster_6-gene
Caption: embryonic hematopoietic cells, such as microglia and macrophages (Figures 4A, 4B, S4A, and S4B; **Table S1**)  Table S1. A list of differential genes of each PPM clusters, related to Figure 4

Genes (20): GINS2, PTH2, HELLS, DUT, MCM4, SFRP2, MCM6, PCNA, TPM2, CLSPN, TYMS, CRABP1, CCK, CYP1B1, MSH6, MCM5, MCM3, DAPL1, MCM7, PCLAF
Column: mmc2.xlsx-PPM_cluster_7-gene
Caption: embryonic hematopoietic cells, such as microglia and macrophages (Figures 4A, 4B, S4A, and S4B; **Table S1**)  Table S1. A list of differential genes of each PPM clusters, related to Figure 4

Genes (19): KRT18, KRT8, ANXA2, S100A11, KRT7, DSP, TINAGL1, S100A9, WNT6, EPCAM, CLDN4, FN1, S100A10, CLDN7, KRT19, TACSTD2, CD24, TFPI2, CST6
Column: mmc2.xlsx-PPM_cluster_8-gene
Caption: embryonic hematopoietic cells, such as microglia and macrophages (Figures 4A, 4B, S4A, and S4B; **Table S1**)  Table S1. A list of differential genes of each PPM clusters, related to Figure 4

Genes (20): TPX2, CDC20, UBE2S, CENPF, MKI67, TUBB4B, KPNA2, CCNB1, HMGB2, TOP2A, CCNB2, UBE2C, PIF1, PLK1, PTTG1, ARL6IP1, ASPM, CKS2, NUSAP1, CDK1
Column: mmc2.xlsx-PPM_cluster_9-gene
Caption: embryonic hematopoietic cells, such as microglia and macrophages (Figures 4A, 4B, S4A, and S4B; **Table S1**)  Table S1. A list of differential genes of each PPM clusters, related to Figure 4

Genes (19): STMN4, RTN1, TUBB2B, NEFM, STMN2, MAP1B, KIF5C, BASP1, DCX, TUBA1A, DCC, HOXB5, NNAT, TAGLN3, INA, SOX11, ELAVL4, MLLT11, INSM1
Column: mmc2.xlsx-PPM_cluster_10-gene
Caption: embryonic hematopoietic cells, such as microglia and macrophages (Figures 4A, 4B, S4A, and S4B; **Table S1**)  Table S1. A list of differential genes of each PPM clusters, related to Figure 4

Paper: PMC8828554
